Paper: PMC7781605
Gene lists read by software from the paper's tables and supplementary files (Rummagene). Names were converted to human gene symbols, whatever the organism studied; row order is not kept.

Column: elife-62810-data1.xlsx-All_clusters-gene
Caption: Cluster markers (all, stromal, epithelial)
Genes (1768): A2M, A4GALT, ABCA1, ABCA6, ABCB1, ABHD5, ABI3, ABI3BP, ABL2, ABLIM1, ACAT2, ACE, ACKR1, ACKR3, ACOT7, ACP5, ACSL1, ACTA2, ACTB, ACTG1, ACTN1, ACVRL1, ADA2, ADAM12, ADAM15, ADAM19, ADAM28, ADAM8, ADAMDEC1, ADAMTS1, ADAMTS2, ADAMTS4, ADAMTS6, ADAMTS9, ADAP2, ADCY4, ADCYAP1, ADGRA2, ADGRE2, ADGRF5, ADGRL4, ADIRF, ADISSP, ADM, ADM5, ADRA2A, ADRB2, AEBP1, AFAP1L1, AFAP1L2, AHNAK, AHNAK2, AHR, AIF1, AIM2, AKAP12, AKR1C1, AKR1C3, ALCAM, ALDH1A1, ALDH2, ALOX5, ALOX5AP, ALPL, ANGPT1, ANGPT2, ANGPTL1, ANGPTL2, ANK2, ANKRD28, ANKRD37, ANLN, ANP32E, ANPEP, ANTXR1, ANXA1, ANXA2, AOAH, AP1S2, APCDD1, APLNR, APOBEC3A, APOC1, APOD, APOE, APOLD1, APP, AQP1, AQP3, AQP9, ARAP3, AREG, ARHGAP11A, ARHGAP11B, ARHGAP22, ARHGAP29, ARHGDIB, ARL4A, ARL4C, ARL4D, ARL5B, ARL6IP1, ARPC1B, ARRB2, ARRDC3, ARRDC4, ASF1B, ASPH, ASPM, ASPN, ATAD2, ATAD5, ATF3, ATF5, ATOX1, ATP1B1, ATP6V1B2, AURKA, AURKB, AXL, B3GNT7, BANK1, BARX1, BASP1, BATF, BATF3, BCAM, BCAS2, BCAT1, BCL11A, BCL11B, BCL2A1, BCL6, BCL6B, BEX3, BGN, BHLHE41, BICC1, BIRC3, BIRC5, BMP1, BMP2, BMPR2, BOC, BPGM, BRCA1, BRCA2, BST2, BTK, BTNL9, BUB1, BUB1B, C11orf96, C12orf75, C19orf33, C19orf38, C1QA, C1QB, C1QC, C1QTNF1, C1QTNF6, C1R, C1S, C1orf115, C1orf162, C1orf54, C2, C2CD4B, C3, C3AR1, C5AR1, CA12, CACNB4, CADM1, CALB2, CALCRL, CALD1, CALHM6, CALU, CAMK2N1, CAPG, CAV1, CAV2, CAVIN1, CAVIN2, CAVIN3, CBR1, CCDC102B, CCDC3, CCDC34, CCDC50, CCDC68, CCDC71L, CCDC80, CCL18, CCL19, CCL2, CCL20, CCL3, CCL3L1, CCL4, CCL4L2, CCL5, CCN1, CCN2, CCN4, CCNA2, CCNB1, CCNB2, CCND1, CCND2, CCNE2, CCR1, CCR4, CCR6, CCR7, CCRL2, CCSER1, CD14, CD163, CD1C, CD1E, CD2, CD200, CD226, CD24, CD247, CD248, CD27, CD300A, CD300E, CD300LB, CD34, CD36, CD37, CD38, CD3D, CD3E, CD3G, CD4, CD40, CD40LG, CD48, CD5, CD52, CD53, CD55, CD59, CD6, CD68, CD69, CD7, CD70, CD74, CD79A, CD80, CD83, CD84, CD86, CD8A, CD8B, CD9, CD93, CD96, CDA, CDC20, CDC25B, CDC42EP2, CDC42EP5, CDC6, CDCA3, CDCA5, CDCA7, CDCA8, CDH1, CDH11, CDH13, CDH5, CDK1, CDKN1A, CDKN1C, CDKN2C, CDKN2D, CDKN3, CDT1, CEBPA, CEBPB, CEBPD, CEMIP2, CENPE, CENPF, CENPH, CENPK, CENPM, CENPN, CENPU, CENPW, CENPX, CEP55, CERCAM, CFB, CFD, CFH, CFI, CFL1, CFP, CH25H, CHEK1, CHI3L2, CHML, CHMP1B, CHN1, CIITA, CIT, CITED2, CITED4, CKAP2, CKAP2L, CKB, CKLF, CKS1B, CKS2, CLDN11, CLDN15, CLDN5, CLDN7, CLEC10A, CLEC11A, CLEC12A, CLEC14A, CLEC2B, CLEC3B, CLEC4A, CLEC4D, CLEC4E, CLEC5A, CLEC7A, CLEC9A, CLIC2, CLIC3, CLMP, CLNK, CLSPN, CLSTN3, CLU, CMKLR1, CNKSR3, CNN3, CNTNAP3B, COCH, COL11A1, COL12A1, COL14A1, COL15A1, COL16A1, COL17A1, COL18A1, COL1A1, COL1A2, COL23A1, COL27A1, COL3A1, COL4A1, COL4A2, COL5A1, COL5A2, COL5A3, COL6A1, COL6A2, COL6A3, COL7A1, COLEC12, COPZ2, CORIN, CORO1A, COTL1, COX4I2, COX7A1, COXFA4L2, COXFA4L3, CPA3, CPE, CPLX1, CPM, CPNE3, CPVL, CPXM1, CPXM2, CRABP1, CRABP2, CREB3L1, CREG1, CREM, CRIM1, CRIP1, CRIP2, CRISPLD1, CRISPLD2, CRTAC1, CRTAM, CRYAB, CSF1, CSF1R, CSF2RA, CSF2RB, CSF3R, CSGALNACT1, CSRP2, CST3, CST7, CSTA, CTDSPL, CTHRC1, CTNNAL1, CTNNBIP1, CTSB, CTSC, CTSD, CTSG, CTSH, CTSK, CTSL, CTSS, CTSZ, CTTN, CTTNBP2, CX3CR1, CXCL1, CXCL10, CXCL12, CXCL13, CXCL14, CXCL16, CXCL2, CXCL3, CXCL6, CXCL8, CXCL9, CXCR4, CXCR6, CYB561A3, CYBA, CYBB, CYBRD1, CYGB, CYP1B1, CYP26B1, CYP7B1, CYTIP, CYTL1, CYYR1, DAB2, DAPL1, DAPP1, DCLK1, DCN, DDIT4, DDR1, DDR2, DEK, DENND2B, DEPDC1, DEPDC1B, DEPP1, DERL3, DHFR, DIAPH3, DIO2, DIPK2A, DIPK2B, DIRAS3, DKK3, DLC1, DLGAP5, DLK2, DLX5, DMXL2, DNAAF1, DNAJB1, DNAJB4, DNASE1L3, DNM1, DOC2B, DOCK6, DOCK9, DOK2, DPT, DPYSL3, DSC2, DSE, DSEL, DSP, DST, DTHD1, DTYMK, DUSP1, DUSP2, DUSP23, DUSP4, DUSP5, DUSP6, DUT, E2F8, EBF1, EBF3, ECE1, ECM1, ECM2, ECSCR, ECT2, EDIL3, EDN1, EDNRA, EDNRB, EFEMP1, EFEMP2, EFHD2, EFNA1, EFNB2, EGFL6, EGFL7, EGFR, EGLN3, EGR1, EGR2, EGR3, EHD2, EHF, EIF4A3, EIF4E, EIF4EBP1, ELK3, ELN, EMCN, EMILIN1, EMILIN2, EML1, EMP1, EMP2, ENAH, ENG, ENO1, ENPEP, ENPP1, ENPP2, ENTPD1, EOMES, EPAS1, EPB41L3, EPDR1, EPHX1, EPS8, EPSTI1, EREG, ERG, ERRFI1, ESAM, ESCO2, ETS1, ETS2, ETV3, EVA1B, EVI2B, EXT1, EZH2, F13A1, F2R, F3, FABP5, FADS1, FAM107B, FAM110A, FAM110D, FAM111B, FAM114A1, FAM13C, FAM162B, FAM167B, FAM171A1, FAM20A, FAM20C, FAM43A, FANCI, FAP, FARP1, FAT4, FBLN1, FBLN2, FBLN5, FBN1, FBP1, FBXO2, FBXO27, FBXO5, FCER1A, FCER1G, FCGR1A, FCGR2A, FCGR2B, FCGR3A, FCN1, FCRL2, FCRL5, FCRLA, FDCSP, FEN1, FFAR2, FGD5, FGF7, FGFR1, FGL2, FGR, FHL1, FHL2, FILIP1, FILIP1L, FJX1, FKBP10, FKBP11, FKBP1A, FKBP9, FLNA, FLRT2, FLT1, FLT3, FMO3, FMOD, FN1, FNIP2, FOLR2, FOSL2, FOXC1, FOXF1, FOXF2, FOXM1, FOXP1, FOXQ1, FPR1, FPR3, FRMD4A, FRMD4B, FRMD6, FRY, FRZB, FSCN1, FST, FSTL1, FTH1, FTL, FUCA1, FUT7, FXYD1, FXYD3, FYB1, FZD4, G0S2, GABRE, GADD45A, GADD45B, GALM, GALNT18, GALNT5, GAPDH, GAPT, GAS1, GASK1B, GATA2, GATM, GBP1, GBP2, GBP4, GBP5, GCLC, GCLM, GCSAM, GCSAML, GEM, GGT5, GIMAP1, GIMAP4, GIMAP6, GIMAP7, GINS2, GJA1, GJB2, GJC1, GK, GLI3, GLIPR1, GLIPR2, GLIS3, GLRX, GLT8D2, GLUL, GMNN, GNA15, GNAI1, GNAO1, GNG11, GNG12, GNLY, GOLM1, GPAT3, GPC1, GPM6B, GPNMB, GPR146, GPR157, GPR183, GPR34, GPR65, GPR68, GPR84, GPRIN3, GPSM2, GPSM3, GPX3, GPX8, GRAMD1A, GRB10, GREM1, GSN, GSTP1, GTSE1, GUCY1A1, GUCY1B1, GZMA, GZMB, GZMH, GZMK, H1-10, H1-2, H1-5, H2AX, H2AZ1, H4C3, HAPLN3, HAS2, HAVCR2, HBA1, HBA2, HBB, HBEGF, HCAR2, HCAR3, HCK, HCLS1, HCST, HDC, HECW2, HEG1, HELLS, HEPH, HERPUD1, HES1, HES4, HGF, HIC1, HILPDA, HLA-DMA, HLA-DMB, HLA-DOA, HLA-DOB, HLA-DPA1, HLA-DPB1, HLA-DQA1, HLA-DQA2, HLA-DQB1, HLA-DQB2, HLA-DRA, HLA-DRB1, HMCN1, HMGA1, HMGB1, HMGB2, HMGB3, HMGN2, HMMR, HMOX1, HNMT, HNRNPU, HOPX, HOXD8, HOXD9, HPGD, HPGDS, HRH2, HS3ST1, HSH2D, HSP90B1, HSPA12B, HSPA2, HSPA5, HSPA6, HSPB1, HSPG2, HTRA1, HTRA3, HYAL2, ICA1, ICAM1, ICAM2, ICAM3, ICAM4, ICOS, ID1, ID2, ID3, ID4, IDO1, IER2, IER3, IER5, IER5L, IFI27, IFI30, IFI44L, IFI6, IFIT2, IFIT3, IFITM2, IFITM3, IFNGR1, IGF1, IGFBP2, IGFBP3, IGFBP4, IGFBP5, IGFBP6, IGFBP7, IGSF6, IKZF1, IKZF2, IKZF3, IL10, IL10RA, IL11RA, IL18, IL1A, IL1B, IL1R1, IL1R2, IL1RN, IL20RB, IL32, IL33R, IL34, IL3RA, IL4I1, IL6, IL7R, IMPA2, INHBA, INPP4B, INPP5F, INSIG1, INSR, IQGAP2, IRAG1, IRF1, IRF4, IRF7, IRF8, IRS2, IRX3, ISG15, ISG20, ISLR, ITGA1, ITGA10, ITGA2, ITGA5, ITGA6, ITGA7, ITGA8, ITGA9, ITGAV, ITGAX, ITGB2, ITGB4, ITGB5, ITGB8, ITGBL1, ITM2A, ITM2C, JAG1, JAG2, JAM2, JAML, JCAD, JCHAIN, JDP2, JPT1, JUN, JUP, KANK2, KANK3, KCNE4, KCTD12, KDELR3, KDM6B, KDR, KIAA1217, KIF11, KIF14, KIF15, KIF18A, KIF20B, KIF23, KIF2A, KIF2C, KIF4A, KIFC1, KIT, KITLG, KLF2, KLF4, KLF5, KLF6, KLF9, KLRB1, KLRD1, KMO, KNL1, KPNA2, KRT1, KRT14, KRT17, KRT18, KRT19, KRT5, KRT8, KRTCAP3, KYNU, LAG3, LAIR1, LAMA2, LAMA4, LAMB1, LAMB2, LAMB3, LAMC1, LAMP3, LAMP5, LAPTM4B, LAPTM5, LAT, LAT2, LAYN, LBH, LBP, LCK, LCP1, LCP2, LDB2, LDLR, LDLRAD4, LEPR, LGALS1, LGALS2, LGALS3, LGALS3BP, LGALS9, LGMN, LHFPL2, LHFPL6, LIF, LIFR, LILRA5, LILRB1, LILRB2, LILRB3, LILRB4, LIMA1, LIMCH1, LIMD2, LIMS1, LIMS2, LIPA, LITAF, LMCD1, LMNA, LMNB1, LMO2, LOX, LOXL1, LOXL2, LPAR1, LPL, LRMDA, LRP1, LRRC15, LRRC25, LSAMP, LSP1, LST1, LTB, LTBP1, LTBP2, LTC4S, LUM, LURAP1L, LXN, LY6E, LY86, LY9, LYN, LYPD3, LYZ, MACROH2A1, MAD2L1, MAF, MAFB, MAFF, MALL, MAOB, MAP1A, MAP1B, MAP3K20, MAP3K7CL, MARCKS, MARCKSL1, MASP1, MATK, MATN2, MCEMP1, MCF2L, MCM3, MCM4, MCM5, MCM7, MCOLN2, MCTP1, MDFI, MDK, MDM2, MECOM, MEF2C, MELK, MEOX1, MERTK, MET, METRNL, MFAP2, MFAP4, MFGE8, MGLL, MGP, MGST1, MID1IP1, MKI67, MLPH, MME, MMP11, MMP14, MMP19, MMP2, MMP23B, MMP9, MMRN1, MMRN2, MND1, MNDA, MOCS1, MOXD1, MPEG1, MPZL2, MRC1, MRGPRF, MS4A1, MS4A2, MS4A4A, MS4A6A, MS4A7, MSR1, MSX1, MT1E, MT1M, MT1X, MT2A, MTHFR, MTSS1, MTUS1, MX1, MX2, MXD1, MXD3, MXRA5, MXRA8, MYBL1, MYC, MYCT1, MYH11, MYL9, MYLK, MYO1B, MZB1, NAAA, NABP1, NAIP, NAMPT, NARF, NBL1, NBPF20, NCAPD2, NCAPG, NCAPG2, NCAPH, NCF1, NCF2, NCKAP1L, NCOA7, NCOR2, NCR3, NDC80, NDN, NDRG2, NDST1, NECTIN2, NEGR1, NES, NET1, NEURL1B, NEXN, NFATC1, NFATC4, NFIA, NFIB, NFIC, NFIX, NFKBIA, NFKBIE, NFKBIZ, NHERF2, NID1, NID2, NINJ1, NKD2, NKG7, NLRP3, NNMT, NOP16, NOSTRIN, NOTCH3, NOTCH4, NOVA1, NOVA2, NPDC1, NPL, NR1H3, NR2F1, NR2F2, NR4A2, NR4A3, NRARP, NRCAM, NREP, NRG1, NRGN, NRN1, NRP1, NRP2, NSMCE1, NTM, NTRK1, NTRK2, NUAK1, NUB1, NUF2, NUPR1, NUSAP1, OAS1, ODC1, OGN, OLFM1, OLFM2, OLFML1, OLFML2A, OLFML2B, OLFML3, OLR1, OMD, OPN3, ORC6, OSCAR, OSM, OSMR, OSR2, OTUD1, OTULINL, P2RY13, P2RY14, P2RY6, P4HA2, PALLD, PALMD, PAM, PAPPA, PAPSS2, PASK, PAWR, PBK, PCDH12, PCDH17, PCDH18, PCLAF, PCNA, PCOLCE, PCSK5, PDCD1, PDE2A, PDE4DIP, PDE5A, PDGFA, PDGFB, PDGFRA, PDGFRB, PDGFRL, PDK1, PDLIM1, PDLIM4, PDPN, PEA15, PECAM1, PELI1, PERP, PFKFB3, PFN1, PGF, PGRMC1, PHACTR1, PHGDH, PHLDA1, PHLDA2, PHLDA3, PHLDB2, PID1, PIEZO2, PIK3AP1, PILRA, PIM1, PIM2, PKIB, PKM, PKP4, PLA2G7, PLA2R1, PLAC8, PLAC9, PLAT, PLAU, PLAUR, PLBD1, PLCB1, PLCB4, PLD3, PLD4, PLEK, PLEK2, PLEKHA5, PLEKHH2, PLEKHO1, PLIN2, PLK1, PLK2, PLOD2, PLPP1, PLPP2, PLPP3, PLTP, PLVAP, PLXDC1, PLXDC2, PLXND1, PMAIP1, PMEPA1, PMP22, PODNL1, PODXL, POGLUT1, POLQ, POLR1F, POSTN, POU2AF1, POU2F2, POU3F1, PPA1, PPFIBP1, PPIC, PPIF, PPL, PPP1R14A, PPP1R14B, PPP1R15A, PPP1R15B, PPT1, PRC1, PRCP, PRDM1, PRDX4, PRELP, PREX2, PRF1, PRKAR2B, PRKG1, PRR11, PRRG4, PRRX1, PRRX2, PRSS12, PRSS23, PRXL2A, PSAP, PSD3, PSTPIP1, PTAFR, PTGDS, PTGER4, PTGES, PTGFR, PTGIR, PTGR1, PTGS1, PTGS2, PTHLH, PTK7, PTMS, PTN, PTP4A3, PTPN13, PTPN7, PTPRB, PTPRC, PTPRE, PTPRF, PTPRG, PTPRK, PTTG1, PTX3, PXDC1, PXDN, RAB11FIP1, RAB13, RAB30, RAB31, RAB32, RAB7B, RAC2, RACGAP1, RAD51AP1, RAI14, RAMP1, RAMP2, RAMP3, RAPGEF3, RAPGEF4, RAPGEF5, RARRES2, RASD1, RASGRP1, RASGRP3, RASIP1, RASSF2, RASSF4, RBFOX2, RBP1, RBP5, RBP7, RBPMS, RCAN1, RCAN2, RCN1, RCN3, REL, RETN, RFLNB, RGCC, RGL1, RGS1, RGS10, RGS13, RGS16, RGS17, RGS18, RGS2, RGS22, RGS3, RGS5, RHEX, RHOB, RHOBTB3, RHOJ, RHOU, RILPL2, RIPK2, RIPOR3, RNASE1, RNASE2, RNASE6, RND1, RND3, RNF144B, RNF152, ROBO1, ROBO4, RORB, RPGR, RRAD, RRM1, RRM2, RSAD2, RSPO1, RUBCNL, RUNDC3B, RUNX1T1, RUNX2, RUNX3, S100A10, S100A11, S100A12, S100A13, S100A16, S100A2, S100A4, S100A6, S100A8, S100A9, S100B, S1PR1, S1PR3, SAA1, SAMD5, SAMHD1, SAMSN1, SAT1, SATB2, SCARA3, SCARA5, SCN9A, SCUBE2, SDC1, SDC2, SDC4, SDK1, SDS, SEC11C, SELE, SELENOM, SELENOP, SELL, SELP, SEMA3A, SEMA5A, SEPHS2, SERINC2, SERPINA1, SERPINB1, SERPINB9, SERPINE1, SERPINE2, SERPINF1, SERPINF2, SERPING1, SERPINH1, SERPINI1, SFN, SFRP1, SFRP2, SGCB, SGIP1, SGK1, SGO1, SGO2, SH2D1A, SH3BGRL3, SH3BP5, SH3D19, SH3PXD2A, SHANK3, SHCBP1, SHE, SHROOM4, SHTN1, SIGLEC10, SIX1, SKA1, SLA, SLAMF1, SLAMF7, SLAMF8, SLC11A1, SLC12A2, SLC15A3, SLC16A1, SLC16A10, SLC16A3, SLC18A2, SLC1A3, SLC20A1, SLC24A4, SLC2A1, SLC2A3, SLC2A6, SLC39A14, SLC39A8, SLC3A2, SLC40A1, SLC43A2, SLC45A3, SLC5A3, SLC6A6, SLC7A1, SLC7A11, SLC7A5, SLC7A7, SLC8A1, SLCO2A1, SLCO2B1, SLCO5A1, SLFN11, SLIT3, SMAD1, SMARCA1, SMC2, SMC4, SMPD3, SNAI2, SNCA, SNCAIP, SNCG, SNRK, SNX10, SNX22, SNX3, SOCS1, SOD2, SOD3, SORBS2, SORL1, SOS1, SOX18, SOX4, SOX6, SOX7, SPAG4, SPARC, SPARCL1, SPATS2L, SPC25, SPHK1, SPI1, SPIB, SPINK2, SPN, SPOCK2, SPON1, SPON2, SPRED1, SPRY1, SPRY4, SPTBN1, SRGAP1, SRGN, SRPX, SSPN, SSR4, STAB1, STAT1, STEAP1, STEAP2, STEAP4, STK17B, STMN1, STOM, STON2, STX11, SULF1, SUSD3, SVIL, SYNE2, SYNM, SYNPO2, TACC3, TACSTD2, TAGAP, TAGLN, TAGLN2, TAMALIN, TASL, TBC1D4, TBX1, TBX2, TBX3, TCEAL9, TCF19, TCF4, TCIM, TCIRG1, TDO2, TEAD1, TEK, TENT5A, TENT5C, TEX9, TFEC, TFPI, TFRC, TGFB3, TGFBI, TGFBR2, TGM2, THAP2, THBD, THBS1, THBS2, THEMIS2, THSD4, THSD7A, THY1, TIE1, TIFAB, TIGIT, TIMP1, TIMP2, TIMP3, TINAGL1, TJP1, TK1, TLR10, TLR2, TLR8, TM4SF1, TM4SF18, TMEM119, TMEM150C, TMEM156, TMEM158, TMEM176A, TMEM176B, TMEM204, TMEM45A, TMEM47, TMEM98, TMPO, TMSB10, TMSB4X, TNC, TNF, TNFAIP2, TNFAIP3, TNFAIP6, TNFRSF11A, TNFRSF12A, TNFRSF13B, TNFRSF13C, TNFRSF18, TNFRSF1B, TNFRSF21, TNFRSF4, TNFRSF9, TNFSF10, TNFSF13B, TNFSF9, TNIP3, TNNT1, TNS2, TNXB, TOP2A, TOR3A, TP53INP1, TP73, TPBG, TPD52L1, TPM1, TPM2, TPM3, TPPP3, TPSAB1, TPSB2, TPSD1, TPST1, TPX2, TRABD2A, TRAF1, TRAT1, TREM1, TRIB1, TROAP, TSC22D1, TSC22D2, TSHZ2, TSPAN11, TSPAN13, TSPAN15, TSPAN18, TSPAN33, TSPAN7, TTK, TTN, TTYH3, TUBA1A, TUBA1B, TUBA1C, TUBA4A, TUBB, TUBB2A, TUBB4B, TUSC3, TWIST1, TWIST2, TXN, TXNDC5, TXNIP, TYMP, TYMS, TYROBP, UACA, UBD, UBE2C, UBE2S, UBE2T, UCP2, UGCG, UHRF1, UNC5B, UPP1, VAC14, VAMP5, VASN, VCAM1, VCAN, VEGFA, VIM, VMO1, VSIG4, VSTM4, VWA1, VWA5A, VWF, WARS1, WAS, WDFY4, WEE1, WFDC2, WLS, WNT10A, WNT5A, WNT6, WWTR1, XBP1, YBX3, YPEL2, YWHAH, ZBED2, ZBP1, ZBTB10, ZC3HAV1, ZCCHC24, ZEB1, ZEB2, ZFAT, ZFP36L1, ZNF331, ZNF366, ZNF385D, ZNF503, ZNF891, ZWINT

Column: elife-62810-data1.xlsx-Stromal_re-clustering-gene
Caption: Cluster markers (all, stromal, epithelial)
Genes (713): A2M, A4GALT, ABCA8, ABI3BP, ACP5, ACTA2, ACTB, ADAM12, ADAMDEC1, ADAMTS1, ADAMTS18, ADAMTS2, ADAMTS4, ADAP2, ADCY4, ADCYAP1, ADGRA2, ADGRF5, ADIRF, ADISSP, ADM, ADRA2A, AEBP1, AFAP1L2, AHNAK, AHR, AIM2, ALCAM, ALDH1A1, ALDH1A3, ALOX5, ALOX5AP, ALPL, ANGPT2, ANGPTL2, ANK2, ANKRD28, ANP32E, ANTXR1, ANXA1, ANXA11, ANXA2, AP1S2, APCDD1, APOE, APOLD1, APP, AREG, ARHGAP29, ARHGDIB, ARL4C, ARL6IP1, ARPC1B, ARRDC3, ASPN, BARX1, BASP1, BATF, BATF3, BCAM, BCL6, BGN, BICC1, BIRC3, BMP4, BOC, BPGM, C11orf96, C12orf75, C1QL4, C1QTNF1, C1QTNF6, C1R, C1S, C1orf162, C3, CA12, CALD1, CALU, CAPG, CAV1, CAV2, CAVIN1, CAVIN3, CCDC102B, CCDC144A, CCDC3, CCDC71L, CCDC80, CCL19, CCL2, CCL21, CCL5, CCN1, CCN2, CD2, CD24, CD300E, CD36, CD37, CD40, CD48, CD52, CD53, CD55, CD59, CD69, CD74, CD83, CD9, CDH11, CDKN1C, CEBPB, CERCAM, CFB, CFD, CH25H, CHI3L2, CHN1, CIITA, CITED2, CKB, CKLF, CKS2, CLEC11A, CLEC2B, CLMP, CLU, COL11A1, COL12A1, COL14A1, COL16A1, COL18A1, COL1A1, COL1A2, COL27A1, COL3A1, COL4A1, COL4A2, COL5A1, COL5A2, COL5A3, COL6A1, COL6A2, COL6A3, COL8A1, COPZ2, CORIN, CORO1A, COTL1, COX4I2, COXFA4L2, COXFA4L3, CPA3, CPXM1, CPXM2, CRABP1, CRABP2, CREB3L1, CRIM1, CRIP1, CRIP2, CRISPLD1, CRISPLD2, CRYAB, CSF1, CSGALNACT1, CSRP2, CST3, CTHRC1, CTSB, CTSC, CTSD, CTSH, CTSK, CTSL, CTSS, CXCL1, CXCL11, CXCL12, CXCL13, CXCL14, CXCL2, CXCL3, CXCL6, CXCL8, CXCL9, CYBA, CYBRD1, CYGB, CYP1B1, CYP26B1, CYP7B1, DAB2, DCN, DDIT4, DEPP1, DIO2, DIRAS3, DKK3, DLC1, DLX5, DNAJB1, DNAJB11, DNM1, DOCK6, DPT, DPYSL3, DRC4, DSEL, DUSP1, DUSP11, DUSP12, DUSP2, DUT, EBF1, ECM2, EDIL3, EDNRA, EFEMP1, EFEMP2, EGFL6, EHD2, EIF4A3, ELOVL2, EMILIN1, EMP1, EMP2, ENO1, ENPP2, EPAS1, EPHX1, EPS8, EPSTI1, ESAM, ETS1, ETS2, EVA1B, EVI2B, F3, FAM107B, FAM114A1, FAM13C, FAM162B, FAM20A, FAM20C, FAP, FBLN1, FBLN2, FBLN5, FBN1, FCER1G, FDCSP, FGF7, FGFR1, FGL2, FILIP1, FJX1, FKBP10, FKBP9, FLNA, FLRT2, FMO3, FMOD, FN1, FNIP2, FOSL2, FRMD4A, FRMD6, FRY, FRZB, FSCN1, FST, FSTL1, FTH1, FTL, G0S2, GADD45A, GADD45B, GALNT5, GAPDH, GAS1, GASK1B, GEM, GGT5, GJA1, GJC1, GK, GLIS3, GLT8D2, GOLM1, GPM6B, GPNMB, GPSM3, GPX3, GPX8, GRAMD1A, GREM1, GSN, GSTP1, GUCY1A1, H2AZ1, HAS2, HCLS1, HCST, HERC5, HES1, HES4, HGF, HIC1, HILPDA, HLA-DMA, HLA-DMB, HLA-DPA1, HLA-DPB1, HLA-DQA1, HLA-DQB1, HLA-DRA, HLA-DRB1, HMCN1, HNMT, HOPX, HSD11B1, HSP90B1, HSPA2, HSPA5, HSPG2, HTRA1, ICAM1, ICAM4, ID1, ID2, IER2, IER3, IFI6, IFIT2, IFNGR1, IGF1, IGFBP2, IGFBP3, IGFBP4, IGFBP5, IGFBP6, IGFBP7, IL11RA, IL1R1, IL32, IL33R, IL34, IL3RA, IL4I1, IL6, INPP4B, INSR, IQGAP2, IRAG1, IRF1, ISG15, ISLR, ITGA1, ITGA11, ITGA7, ITGA8, ITGB2, ITGB5, ITGB8, ITGBL1, ITM2C, JAG1, JAM2, JDP2, JUN, KANK2, KCNE4, KDELR3, KDM6B, KLF4, KLF6, KLF9, KLHL23, KPNA2, KRT18, KRT5, KRT8, KYNU, LAMA2, LAMC1, LAPTM5, LAT, LBH, LBP, LCP1, LEPR, LGALS1, LGALS3, LGALS3BP, LGMN, LHFPL6, LIMD2, LIMS2, LIPA, LMNA, LOX, LOXL1, LOXL2, LPAR1, LPL, LRP1, LRP11, LRRC15, LSAMP, LSP1, LTBP2, LTC4S, LUM, LURAP1L, LY6E, MAFB, MAFF, MAOB, MAP1A, MAP1B, MAP3K20, MARCKS, MARCKSL1, MASP1, MDK, MEF2C, METRNL, MFAP2, MFAP4, MFGE8, MGLL, MME, MMP14, MMP19, MMP2, MMP21, MMP23B, MOXD1, MS4A2, MSX1, MT1E, MT1M, MT1X, MT2A, MTHFR, MXRA5, MXRA8, MYC, MYH11, MYL9, MYLK, MYO1B, NAAA, NAMPT, NBL1, NCF1, NCOA7, NDRG2, NEGR1, NET1, NEURL1B, NFATC4, NFIB, NFKBIA, NFKBIZ, NINJ1, NKD2, NNMT, NOTCH3, NOVA1, NR2F1, NR2F2, NR4A2, NRARP, NRCAM, NRGN, NRP1, NRP2, NUPR1, OGN, OLFM2, OLFML2A, OLFML2B, OLFML3, OMD, OSMR, OSR2, PALLD, PAWR, PCOLCE, PCSK5, PDE5A, PDGFA, PDGFB, PDGFRA, PDGFRB, PDGFRL, PDLIM4, PDPN, PERP, PGF, PGRMC1, PHLDA1, PHLDA2, PHLDB2, PIM1, PKM, PLAU, PLAUR, PLEKHA5, PLK2, PLOD2, PLPP1, PLPP3, PLTP, PLXDC1, PLXDC2, PLXND1, PMEPA1, PODNL1, POSTN, PPA1, PPIC, PPP1R14A, PPT1, PRDM1, PRDX4, PRELP, PRKAR2B, PRKG1, PRRX1, PRRX2, PRSS12, PRSS23, PTGDS, PTGES, PTGFR, PTGIR, PTGS2, PTK7, PTMS, PTN, PTP4A3, PTPRC, PTPRE, PXDN, RAB13, RAB31, RAC2, RAMP1, RARRES2, RBP5, RBPMS, RCAN2, RCN1, RCN3, REL, RGCC, RGS1, RGS10, RGS16, RGS2, RGS3, RGS5, RHAG, RHOBTB3, RIPOR3, RND3, RNF152, ROBO1, RORB, RSPO1, RUNX2, S100A10, S100A11, S100A13, S100A16, S100A4, S100A6, SAA1, SAMHD1, SAMSN1, SAT1, SCARA3, SCARA5, SDC4, SDK1, SELENOM, SELENOP, SEMA5A, SERPINB1, SERPINE1, SERPINE2, SERPINF1, SERPINH1, SERPINI1, SFRP1, SFRP2, SGCB, SGK1, SH3BGRL3, SH3BP5, SH3D19, SLC16A3, SLC18A2, SLC1A3, SLC2A3, SLC39A14, SLC39A8, SLC43A2, SLC5A3, SLC6A6, SLIT3, SNCAIP, SNRK, SNX10, SOCS1, SOD2, SOD3, SORBS2, SOX4, SPARC, SPARCL1, SPATS2L, SPHK1, SPON1, SPON2, SPRED1, SPRY1, SPRY4, SRGN, SRPX, STAT1, STEAP1, STEAP2, STEAP4, STK17B, STMN1, SVIL, SYNE2, SYNM, SYNPO2, TAGLN, TBX2, TBX21, TBX3, TCEAL9, TCF4, TCIM, TDO2, TFPI, TGFB3, TGFBI, THBD, THBS2, THSD4, THY1, TIMP1, TIMP2, TIMP3, TINAGL1, TJP1, TMEM119, TMEM150C, TMEM158, TMEM176A, TMEM176B, TMEM204, TMEM98, TMSB4X, TNC, TNFAIP2, TNFAIP3, TNFAIP6, TNFRSF11B, TNFRSF12A, TNFRSF1B, TNFSF10, TNIP3, TNS2, TPBG, TPM1, TPM2, TPPP3, TPSAB1, TPSB2, TRABD2A, TSHZ2, TSPAN15, TUBA1C, TUBB2A, TWIST1, TWIST2, TYMP, TYROBP, UACA, UBD, UGCG, VAMP5, VCAM1, VCAN, VIM, VWA5A, WFDC2, WNT5A, YBX3, YPEL2, ZCCHC24, ZEB1, ZEB2, ZNF331

Column: elife-62810-data1.xlsx-Epithelial_re-clustering-gene
Caption: Cluster markers (all, stromal, epithelial)
Genes (940): A2M, ABCA1, ABHD5, ABI3, ACAT2, ACKR1, ACKR3, ACOT7, ACTA2, ACTB, ACTG1, ACTN1, ADA2, ADAM19, ADAM28, ADAM8, ADAMTS1, ADAP2, ADCYAP1, ADIRF, ADISSP, AEBP1, AHNAK, AHR, AIF1, AKAP12, AKR1C1, ALDH1A1, ALDH2, ALOX5AP, ANKRD28, ANKRD37, ANLN, ANP32E, ANPEP, ANXA1, ANXA11, ANXA2, AOAH, AP1S2, APP, AQP1, AQP3, AREG, ARHGAP11A, ARHGAP11B, ARHGAP29, ARHGDIB, ARL4A, ARL4C, ARL4D, ARL6IP1, ARPC1B, ARRB2, ASF1B, ASPH, ASPM, ATAD2, ATAD5, ATF3, ATOX1, ATP1B1, ATP6V1B2, AURKA, AURKB, AXL, B3GNT7, BANK1, BASP1, BATF, BATF3, BCAM, BCAS2, BCL11B, BCL2A1, BCL6, BHLHE41, BIRC3, BIRC5, BOC, BRCA1, BRCA2, BST2, BTK, BUB1, BUB1B, C11orf96, C12orf75, C19orf33, C19orf38, C1QTNF1, C1R, C1S, C1orf162, C1orf54, CACNB4, CALD1, CALHM6, CALU, CAPG, CAV1, CAV2, CAVIN1, CAVIN2, CAVIN3, CBR1, CBR3, CCDC144A, CCDC3, CCDC34, CCDC71L, CCDC80, CCL19, CCL2, CCL4, CCL4L2, CCL5, CCN1, CCN2, CCNA2, CCNB1, CCNB2, CCND1, CCNE2, CCSER1, CD2, CD24, CD27, CD300A, CD34, CD37, CD3D, CD3E, CD3G, CD4, CD48, CD52, CD53, CD55, CD59, CD68, CD69, CD7, CD74, CD79A, CD83, CD84, CD86, CD9, CD93, CD96, CDC20, CDC6, CDCA3, CDCA5, CDCA8, CDH1, CDK1, CDKN1A, CDKN1C, CDKN2C, CDKN2D, CDKN3, CDT1, CEBPB, CEBPD, CENPE, CENPF, CENPH, CENPK, CENPM, CENPN, CENPU, CENPW, CENPX, CEP55, CFD, CFH, CFL1, CHEK1, CHMP1B, CIITA, CIT, CITED2, CKAP2, CKAP2L, CKB, CKLF, CKS1B, CKS2, CLDN7, CLEC10A, CLEC11A, CLEC12A, CLEC14A, CLEC2B, CLEC4A, CLEC7A, CLEC9A, CLIC2, CLSPN, CLU, CNN3, CNTNAP3B, COL14A1, COL15A1, COL17A1, COL18A1, COL1A1, COL1A2, COL3A1, COL6A1, COL6A2, COL6A3, COPZ2, CORO1A, COTL1, COX4I2, COXFA4L2, COXFA4L3, CPA3, CPNE3, CPVL, CRABP2, CREM, CRIP1, CRISPLD2, CRYAB, CSF1, CSF2RA, CSRP2, CST3, CST7, CSTA, CTLA4, CTNNAL1, CTNNBIP1, CTSB, CTSC, CTSD, CTSG, CTSH, CTSL, CTSS, CTSW, CTSZ, CXCL1, CXCL10, CXCL14, CXCL16, CXCL2, CXCL3, CXCL8, CXCR4, CYBA, CYBB, CYTIP, DAPL1, DAPP1, DCN, DDIT4, DDR1, DEK, DENND2B, DEPDC1, DEPDC1B, DERL3, DHFR, DHFR2, DIAPH3, DKK3, DLC1, DLGAP5, DLK2, DMXL2, DNAJB1, DNASE1L3, DRC4, DSC2, DSE, DSP, DST, DTL, DTYMK, DUSP1, DUSP11, DUSP12, DUSP2, DUSP21, DUSP22, DUSP23, DUSP4, DUSP5, DUSP6, DUT, E2F8, EBF1, ECE1, ECSCR, ECT2, EDNRA, EFHD2, EGFL7, EGFR, EGR1, EGR2, EGR3, EHF, EHMT1, EIF4A3, EIF4EBP1, EMCN, EMILIN2, EMP1, ENG, ENO1, ENPP1, ENTPD1, EPAS1, EPS8, ESCO2, ETS1, ETS2, EVA1B, EVI2B, EZH2, F12, F13A1, FABP5, FADS1, FAM107B, FAM111B, FAM43A, FANCI, FBXO5, FCER1A, FCER1G, FCGR2A, FCRL5, FDCSP, FEN1, FGL2, FGR, FHL1, FHL2, FILIP1L, FKBP1A, FLNA, FLT3, FN1, FNIP2, FOSL2, FOXM1, FRMD4B, FSCN1, FTH1, FTL, FXYD3, FYB1, GADD45B, GADD45G, GAPDH, GAS1, GAS2L3, GATA2, GCLC, GCLM, GCSAM, GEM, GIMAP7, GINS2, GJA1, GJB2, GK, GLIPR1, GLIPR2, GLRX, GLUL, GMNN, GNA15, GNG11, GNLY, GPAT3, GPC1, GPNMB, GPR183, GPR65, GPR68, GPRIN3, GPSM3, GSN, GSTP1, GTSE1, GZMA, GZMK, H1-10, H1-2, H1-3, H1-5, H2AX, H2AZ1, H4C3, HAVCR2, HCK, HCLS1, HCST, HDC, HELLS, HERPUD1, HES1, HES4, HLA-DMA, HLA-DMB, HLA-DOA, HLA-DPA1, HLA-DPB1, HLA-DQA1, HLA-DQB1, HLA-DRA, HLA-DRB1, HLA-DRB5, HMGA1, HMGB1, HMGB2, HMGB3, HMGN2, HMMR, HMOX1, HNRNPU, HOPX, HPGD, HPGDS, HRH2, HSP90B1, HSPA2, HSPA5, HSPB1, HSPG2, HTRA1, ICAM1, ICAM3, ICOS, ID1, ID2, ID4, IER2, IER3, IER5, IER5L, IFI27, IFI30, IFI6, IFITM2, IFITM3, IFNGR1, IFT25, IGFBP2, IGFBP3, IGFBP4, IGFBP5, IGFBP6, IGFBP7, IGSF6, IKZF1, IKZF3, IL10RA, IL18, IL1B, IL1RN, IL2RA, IL32, IL33R, IL4I1, IL7R, INSIG1, IQGAP2, IRF1, IRF8, ISG15, ISG20, ITGA2, ITGA2B, ITGA6, ITGB2, ITGB4, ITGB8, ITM2A, ITM2C, JAG1, JAML, JCHAIN, JDP2, JPT1, JUN, JUP, KCNE4, KCNJ2, KCTD12, KDM6B, KIAA1217, KIF11, KIF14, KIF15, KIF18A, KIF20B, KIF23, KIF2A, KIF2C, KIF4A, KIFC1, KIT, KLF2, KLF4, KLF5, KLF6, KNL1, KPNA2, KRT1, KRT14, KRT17, KRT18, KRT19, KRT5, KRT8, KRTCAP3, KYNU, LAMA4, LAMB1, LAMB3, LAPTM4B, LAPTM5, LAT, LAT2, LCK, LCP1, LCP2, LDB2, LDLR, LDLRAD4, LGALS1, LGALS12, LGALS2, LGALS3, LGALS3BP, LGALS9, LGMN, LHFPL6, LIMA1, LIMD2, LIMS1, LITAF, LMNA, LMNB1, LMO2, LRP1, LRRC25, LSP1, LST1, LTB, LTC4S, LUM, LY6E, LY86, LYN, LYPD3, LYZ, MACROH2A1, MACROH2A2, MAD2L1, MAF, MAFB, MAFF, MAP1B, MARCKSL1, MCM3, MCM4, MCM5, MCM7, MCOLN2, MDK, MEF2C, MELK, METRNL, MFGE8, MGLL, MGP, MGST1, MID1IP1, MKI67, MMP14, MMP2, MMP9, MMRN1, MND1, MNDA, MPEG1, MPZL2, MS4A1, MS4A2, MS4A6A, MS4A7, MT1E, MT1G, MT1X, MT2A, MX1, MX2, MXD1, MXD3, MYBL1, MYC, MYL9, MZB1, NAAA, NABP1, NAIP, NAMPT, NBL1, NCAPD2, NCAPG, NCAPG2, NCAPH, NCKAP1L, NCOA7, NCOR2, NDC80, NDRG2, NDUFAF6, NET1, NFIA, NFIB, NFIC, NFIX, NFKBIA, NFKBIZ, NHERF2, NKG7, NLRP3, NNMT, NOTCH3, NPDC1, NR2F2, NR4A2, NRARP, NRG1, NRP1, NRP2, NTM, NUF2, NUSAP1, ODC1, ORC6, OSMR, OTULINL, P2RY13, PAPPA, PBK, PCLAF, PCNA, PCOLCE, PCSK1N, PDE4DIP, PDGFA, PDGFB, PDGFRB, PDLIM1, PDLIM4, PDPN, PEA15, PECAM1, PERP, PFKFB3, PFN1, PHACTR1, PHGDH, PHLDA1, PHLDA2, PHLDA3, PID1, PIF1, PKIB, PKM, PLA2R1, PLAC9, PLAUR, PLBD1, PLEK, PLEK2, PLEKHO1, PLIN2, PLK1, PLK2, PLPP3, PMAIP1, PMEPA1, POLQ, POSTN, POU2F2, POU3F1, PPA1, PPIF, PPP1R14B, PPP1R15A, PPP1R15B, PPT1, PRC1, PRCP, PRDM1, PRDM11, PRKAR2B, PRR11, PRRX1, PRSS23, PRXL2A, PSAP, PSTPIP1, PTAFR, PTGER4, PTGR1, PTHLH, PTMS, PTN, PTPN13, PTPN7, PTPRC, PTPRE, PTPRF, PTTG1, RAB11FIP1, RAB13, RAB31, RAB32, RAC2, RACGAP1, RAD51AP1, RAMP2, RAPGEF5, RASD1, RASGRP1, RASSF2, RASSF4, REL, RGCC, RGS1, RGS10, RGS11, RGS12, RGS16, RGS18, RGS2, RGS21, RGS22, RGS5, RHEX, RHOB, RHOD, RILPL2, RNASE2, RNASE6, RND3, RNF152, RRAD, RRM1, RRM2, RUBCNL, RUNX3, S100A10, S100A11, S100A16, S100A2, S100A4, S100A6, S100A8, S100A9, S100B, SAA1, SAMHD1, SAMSN1, SAPCD2, SAT1, SDC1, SEC11C, SELENOM, SELENOP, SERPINA1, SERPINB1, SERPINB11, SERPINB12, SERPINB9, SERPINE2, SERPINF1, SERPING1, SFN, SFRP1, SGK1, SGO1, SGO2, SH3BGRL3, SH3PXD2A, SHCBP1, SHTN1, SIGLEC10, SKA1, SLA, SLAMF7, SLAMF8, SLC12A2, SLC16A1, SLC16A3, SLC18A2, SLC1A3, SLC20A1, SLC2A3, SLC43A2, SLC7A1, SLC8A1, SMC2, SMC4, SNCA, SNX10, SNX3, SNX31, SOCS1, SOD2, SOD3, SOS1, SOX18, SOX4, SPAG5, SPARC, SPARCL1, SPC25, SPI1, SPINK2, SPN, SPOCK2, SPON2, SRGN, SSPN, SSR4, STK17B, STMN1, STOM, STON2, SULF1, SUSD3, SVIL, SYNE2, TACC3, TACSTD2, TAGLN, TAGLN2, TAMALIN, TASL, TCF19, TCF4, TENT5C, TFPI, TGFBI, TGFBR2, THBD, THBS1, THSD4, THSD7A, TIMP1, TIMP2, TIMP3, TINAGL1, TK1, TLR10, TLR2, TM4SF1, TMEM176B, TMEM45A, TMPO, TMSB10, TMSB4X, TNC, TNF, TNFAIP3, TNFRSF12A, TNFRSF13B, TNFRSF1B, TNFRSF21, TNFRSF4, TNFSF10, TNFSF13B, TOP2A, TPM1, TPM2, TPM3, TPPP3, TPSAB1, TPSB2, TPX2, TRIB1, TROAP, TSC22D1, TSHZ2, TSPAN33, TTK, TUBA1A, TUBA1B, TUBA1C, TUBA4A, TUBB, TUBB1, TUBB2A, TUBB4B, TXN, TXNIP, TYMP, TYMS, TYROBP, UBE2C, UBE2S, UBE2T, UCP2, UGCG, UHRF1, VAC14, VAMP5, VCAN, VIM, VWA5A, WARS1, WAS, WDFY4, WEE1, WLS, WWTR1, XBP1, YBX3, YWHAH, ZEB1, ZEB2, ZFP36L1, ZNF366, ZNF503, ZWINT
